Gene lists read by software from the paper's tables and supplementary files (Rummagene). Names were converted to human gene symbols, whatever the organism studied; row order is not kept.

Genes (11): RPS13 RPS17 RPS18 RPS19 RPS20 RPS21 RPS23 RPS24 RPS25 RPS26 RPS27
Column: 12913_2025_13057_MOESM2_ESM.docx-1-Set

Paper: PMC12312240
